Gene lists read by software from the paper's tables and supplementary files (Rummagene). Names were converted to human gene symbols, whatever the organism studied; row order is not kept.

Genes (20): ABL1 ATAD5 ATRIP CAD CDK2 CHEK2 CLSPN DNAJC7 HUS1 NDUFAF3 RAD1 RAD17 RAD9B RFC2 RFC3 RFC4 RFC5 SCP2D1 STOM TOPBP1
Column: fcimb-14-1436712.nxml-Table_2-Gene_1

Genes (20): AAMDC ABL1 ATAD5 ATRIP CAD CHEK2 CLSPN HUS1 NDUFAF3 RAD1 RAD17 RAD9A RAD9B RFC2 RFC3 RFC4 RFC5 SCP2D1 STOML1 TOPBP1
Column: fcimb-14-1436712.nxml-Table_2-Gene_2

Genes (19): ALYREF CSTF2T DDX21 DDX3X DDX54 DICER1 EIF3D EIF4A1 ELAVL1 ENO1 FIP1L1 FMR1 FTO FUS G3BP1 HNRNPA2B1 HNRNPC IGF2BP2 IGF2BP3
Column: fcimb-14-1436712.nxml-Table_3-RBP

Genes (19): LIN28B NXF1 PUS10 RBFOX2 RBM20 RBM4 RBMX RNPS1 SCAF4 SCAF8 SLBP SP1 SRSF1 SRSF9 TARDBP U2AF2 YTHDC1 YTHDF1 YTHDF2
Column: fcimb-14-1436712.nxml-Table_3-RBP_1

Genes (15): ALYREF CSTF2T DDX3X DDX54 ELAVL1 ELAVL3 RBFOX2 RBMX RNPS1 SRSF1 TARDBP U2AF1 U2AF2 YTHDF1 YTHDF3
Column: fcimb-14-1436712.nxml-Table_3-RBP_2

Genes (12): ARID2 BRD1 HOXA4 IKZF1 KLF4 LIN9 MBD4 MYC NFYA POLR2A SMAD3 SP1
Column: fcimb-14-1436712.nxml-Table_5-TF

Genes (10): ARID4B GRHL2 REST SP2 STAG1 TBP TFAP2A TFAP2C YY1 ZBTB7A
Column: fcimb-14-1436712.nxml-Table_5-TF_1

Genes (11): BRD2 E2F1 HDAC1 HIF1A IRF1 NFYA NRF1 SP1 TBP TFDP1 ZFX
Column: fcimb-14-1436712.nxml-Table_5-TF_2

Paper: PMC11810957
